Paper: PMC9840173
Source: Rummagene, which extracts columns of genes from supplementary tables. Genes are given as human symbols even where the study used another organism, and not in the table's order.

Column: 42003_2023_4443_MOESM6_ESM.xlsx-PulmonaryReported-REPORTEDGENE_S
Caption: SNPs may simply reflect the linkage disequilibrium structure of the populations28,29 (see Supplementary Data **4**)  Supplementary Data 4
Genes (50): MTCL1 WWP2 KCNS3 ADAM19 MFAP2 MECOM ADAMTSL3 HMGA2 RIN3 PTCH1 IGF1 UQCC1 HDAC4 ARMC2 TGFB2 MTMR11 FOXO3 IKZF4 MTCH2 HTR4 ADGRG6 CDC123 RPUSD4 ABO GSTCD TWIST2 HHIP WWOX HYKK SOX9 ADRB2 TRIM71 WNT3 CARMIL1 GRK4 VTA1 FAF1 VAPA CHRM3 CABLES1 THSD4 ZKSCAN3 TBX5 NPNT MCL1 SERPINA1 CITED2 CHRNA5 LRMDA INTS12

Column: 42003_2023_4443_MOESM6_ESM.xlsx-PulmonaryReported-MAPPED_GENE; 42003_2023_4443_MOESM6_ESM.xlsx-PulmonaryReported-SNP_GENE_IDS
Caption: SNPs may simply reflect the linkage disequilibrium structure of the populations28,29 (see Supplementary Data **4**)  Supplementary Data 4
Genes (46): WWOX MCL1 MECOM MTCL1 CABLES1 THADA GRK4 PIEZO1 GDF5 RSRC1 FBN3 IKZF4 WWP2 CHRM3 TRIM71 ASPSCR1 RIN3 KCNS3 TCF21 TGFB2 CHRNA5 GAB1 ENPP2 ARMC2 CDC123 FAF1 ADRB2 ADGRG6 IGF1R MTMR11 ANAPC4 ADAM19 PHF21A PTCH1 FOXO3 HTR4 MFAP2 QSOX2 NPNT THSD4 MTCH2 HMGA2 GLIS3 CARMIL1 ADAMTSL3 HYKK

Column: 42003_2023_4443_MOESM6_ESM.xlsx-PulmonaryAssociated-REPORTEDGENE_S
Caption: SNPs may simply reflect the linkage disequilibrium structure of the populations28,29 (see Supplementary Data **4**)  Supplementary Data 4
Genes (53): CYP3A7-CYP3A51P DNM3 PLAG1 CD79B PCSK5 CDK6 SOCS5 PEX2 TGFB2 ADAMTS17 GMDS ADAMTS10 FANCE L3MBTL3 ABT1 LIN28A ZBTB24 ZNFX1 PTPDC1 SOCS2 ZFAT LIN28B ZNF341 HHIP GHR SCMH1 CCND2 DLEU7 HMGA1 SDR16C5 GHSR ID4 ZNF628 TSEN15 KDM2A CCDC171 HMGA2 ASPSCR1 CEP120 ADAMTSL3 ZBTB38 CELF1 TET2 ACAN GNA12 KLHL29 FGFR4 SCN4A IGF2BP3 ASCC2 GPC5 ADGRG6 STAT2

Column: 42003_2023_4443_MOESM6_ESM.xlsx-PulmonaryAssociated-MAPPED_GENE; 42003_2023_4443_MOESM6_ESM.xlsx-PulmonaryAssociated-SNP_GENE_IDS
Caption: SNPs may simply reflect the linkage disequilibrium structure of the populations28,29 (see Supplementary Data **4**)  Supplementary Data 4
Genes (49): ADAMTSL3 GMDS CELF1 ZBTB38 COG4 ESR1 TGFB2 STAT2 PPIL6 L3MBTL3 TET2 BOK NCOA6 LIN28A IGF2BP3 AMZ1 NFATC4 VTA1 ID4 HMGA2 ADAMTS17 BRD1 PACS1 ZNF341 DNAJC27 KDM2A ADCY3 ASCC2 ZNF628 ZFAT FGFR4 PGA5 SOCS2 GHSR CATSPER1 ASPSCR1 PLAG1 NCOA1 TSEN15 CRADD CDK6 KLHL29 ACAN SCMH1 SCN4A DNM3 ADAMTS10 CCDC171 PCSK5

Column: 42003_2023_4443_MOESM6_ESM.xlsx-LungDiseaseAssociated-HugoSymbol
Caption: SNPs may simply reflect the linkage disequilibrium structure of the populations28,29 (see Supplementary Data **4**)  Supplementary Data 4
Genes (141): CEP120 TOP2B HLA-DQB1 ZEB2 PID1 MICAL1 CEBPB TASP1 SLC44A2 CNKSR3 RSRC1 CYFIP2 HLA-F TBX5 KHDRBS2 EYA2 ZHX2 VDR PTCH1 IGF1R DLC1 FOXP1 TGFB2 EML4 NR2F1 RPS6KA1 VSTM4 EFEMP1 PCSK5 DYSF HMGA1 HOXB2 ETNK1 ZNF367 EYA4 ARHGAP12 REST DOCK9 SATB2 PPIL6 SOCS2 ENPP2 DNAH12 PACS1 PREX1 RPL10A ZC3H12D DYNC2LI1 PSMC3 TNFSF10 TRA2A RAB3B FUT2 FOXO3 PRICKLE2 MECOM MSRA TRIM38 RUNX1 TRIM27 BCL11B SLC26A9 PCCA ZZZ3 TGM1 DNASE1 PLCL1 INF2 TCF21 FKBP5 SLC35D2 MAP2K4 PLEKHM1 ZNF629 OSR1 CCR4 RALGPS2 FAM110D DNM3 CDC123 GHSR DENND2A GLCE PLEKHH2 STK31 HHIP PITPNB TARS2 LOXL1 RPL13 ESR1 MLF1 SOX5 CDK6 RARB TBC1D16 TNS1 SENP2 PRSS16 EBF1 PDE3A MPHOSPH6 CDC14B MSRB3 NEGR1 WNT4 PCLO ILF3 FIG4 HRH4 MFHAS1 CSE1L HLA-G TULP4 MTCH2 PRIM2 ERC2 STT3A SAMD5 CYP1A2 CDC42BPA ZIC2 SDR16C5 CADM2 RND3 RNF144B LTBP4 SUZ12 KIF1A DPEP1 IGF1 NOP14 ST3GAL1 SCAI EIF4E3 MRPL11 CPE PARPBP PCGF5 ELAVL2 DRAM1

Column: 42003_2023_4443_MOESM6_ESM.xlsx-eQTL-HugoSymbol
Caption: SNPs may simply reflect the linkage disequilibrium structure of the populations28,29 (see Supplementary Data **4**)  Supplementary Data 4
Genes (7): MLLT6 CAMLG AKR1C2 CELSR3 JADE2 HOXB1 CEBPB

Column: 42003_2023_4443_MOESM6_ESM.xlsx-Novel-HugoSymbol
Caption: SNPs may simply reflect the linkage disequilibrium structure of the populations28,29 (see Supplementary Data **4**)  Supplementary Data 4
Genes (241): LCORL ROM1 ASAP2 PAX2 TAS1R3 BCKDHB DLEU7 GNA12 GGACT ASPSCR1 STOML1 HABP4 QTRT1 RAB28 PHF21A LEKR1 CATSPER1 TINAGL1 LIN28A CRHR1 H2BC15 TWIST2 ASB14 SLC22A5 SLC39A5 CAMLG TET2 VTA1 PKD1 PEF1 NCOA1 NALF1 NCMAP MTTP ZBTB7A MRTFB KDM4B LRRN2 DUSP10 UST MTMR3 ALDH3B2 AHI1 ZDHHC24 IPO8 RPS10-NUDT3 MXRA8 MAB21L4 AURKAIP1 PAN2 NDST3 KCNH6 NOTUM EML3 KPNA3 NMBR H4C8 CCDC126 NANS CITED2 GRID1 ADGRL3 CLIP1 CTSF MYO1F TRIM63 CCNT2 ARFGEF2 FREM3 DNAJC27 LAPTM5 MTCL1 H4C12 DIS3L2 PDIK1L PPARD PIK3C2B SFXN2 COX14 CARMIL1 LRPAP1 SELENOP ZIC5 ZCCHC8 OTUD4 ASTN2 ASCC2 CAMKMT TMEM106C PRRT1 TMEM178B CXXC5 TBCA OR5V1 ITPK1 BOK ZNF678 CYTL1 KCNMA1 SRCAP ADAMTSL3 PTPDC1 H2BC13 ANP32B NINJ2 AMZ1 EYS NKX6-1 FLT1 NPM1 WNT7A DCAF7 SF3B2 HOXB1 CHRM3 SCMH1 JCAD ARID4A ZNFX1 ADGRG6 NT5C1B TPRA1 BTBD1 SPRY1 BLTP3A TCP11 LRRC37A3 CCDC171 WBP1L EPOP CEP95 AP3B1 GRK4 HAPLN1 ARMC2 FBN3 INPP4B PRRC2A GSDMC HCRTR1 CAPZB ACAP3 SLC17A2 ALX1 OR2H1 BBS7 LRMDA AIF1 DYNLRB1 SSC5D BAG6 PRL ITGA1 PIM3 SURF6 STC2 ZNF76 ISX GYPE MTF1 TNXB ARMS2 MTMR9 NPNT SLC25A21 PNPT1 GMDS ISL1 ZNF628 CERS5 TSPAN9 ZBTB24 ADAMTS5 RPUSD4 KDM2A DEFB136 LRP5 GAL3ST3 FAF1 NALCN KCNS3 OR2J2 ZNF462 SIM2 MLLT6 AKR1C2 RALY SH3RF1 PTPRK DVL1 AK5 WWP2 APPL1 SRPK2 CELF1 XKR6 GLIS3 KCNRG SCAND3 CD79B SLC17A3 SLMAP NOG ZNF311 CCDC91 LZTS1 ANKS1A HTR4 TRIM39 SLC15A1 RREB1 H2AC14 GABPB2 IL17RD KANSL1 PARD3B HCAR1 CSHL1 SMURF2 NOA1 CHAMP1 MICAL3 BLK ARMC12 HMGN2 ANK3 NRDC RDH14 TBCK PPP6R3 ANAPC10 POM121L2 DHDDS AKR1C1 SCN4A AAGAB MAPT LIN28B XRN1 GRM4 MDM4

Column: 42003_2023_4443_MOESM3_ESM.xlsx-FVC_EUR-NEAREST_GENES
Caption: We applied fine mapping2**1**  Supplementary Data 1
Genes (200): ZNF678 KDM2A RALY MTF1 SLC39A5 SF3B2 DIS3L2 RPS6KA1 DNAJC27 BLTP3A PTCH1 MAB21L4 CDK6 ANKS1A LTBP4 EIF4E3 ZBTB38 GMPR2 SPTBN2 DYNLRB1 PLCL1 IGF1R PRSS16 ZFAT VTA1 MCL1 RIN3 CCDC171 SLC25A21 PNPT1 TET2 DUSP10 MECOM GABPB2 RYBP MTMR3 PDIK1L CELF1 SERPINA1 H2BC15 DCAF7 TCP11 AAGAB WNT4 JADE2 LIN28A DNM3 FAM110D TGM1 MFAP2 ACAN CEP120 DACH1 ZNF184 EBF1 RPS10-NUDT3 DENND2A SOCS5 SCMH1 CCDC91 DNASE1 ATAD2B HHIP ZNF367 SSC5D PEX2 PCSK5 KDM4B CRADD ASPSCR1 H4C8 ABT1 CSE1L QSOX2 BCKDHB RREB1 ICA1L ANKRD52 ANAPC10 FANCE SART1 DRAM1 ZNF341 TGFB2 GAB1 CDC14B ZNF628 TULP4 H1-10 FER MTMR11 MYO1F AP3B1 PREX1 KANSL1 FGF18 NSF FOXP1 ZCCHC8 ZNF629 GHSR RAB28 COG4 IPO8 ADAMTSL3 FLT1 CENPW SOCS2 TMEM178B ADAMTS17 HMGA1 CD79B RSRC1 RNF40 LRRC37A3 ESR1 PDE11A PTPDC1 ID4 GPC5 H2BC13 OTUD4 CABLES1 TNXB HORMAD2 ZBTB7A SELENOP DLEU7 SENP2 MTCH2 HRH4 EFR3B SIM2 WNT7A POM121L2 CITED2 SDR16C5 ADAMTS19 FGFR4 CPE GNA12 PLEKHM1 STX1B GHR CTSF ARFGEF2 AK9 AMZ1 NFAT5 LCORL KIF1A ANAPC4 SATB2 FKBP5 EYA2 WNT3 ADGRG6 IGF2BP3 ZHX2 CHAMP1 L3MBTL3 ARMS2 FHL3 NR4A2 MTTP TBCA NFATC4 TSEN15 H4C12 CAMLG LIN28B MYOF PAN2 STT3A KPNA3 EFEMP1 ARFRP1 ENPP2 PCGF5 ADCY3 SLC17A2 BOK NCOA1 HCAR1 WWP2 ALDH3B2 NMBR AIF1 MSRB3 LRPAP1 TSPAN9 LEKR1 AHI1 STAT2 RNF144B PRL LOXL1 TRIM71 SLC35D2 PDE3A

Column: 42003_2023_4443_MOESM3_ESM.xlsx-FEV1_EUR-NEAREST_GENES
Caption: We applied fine mapping2**1**  Supplementary Data 1
Genes (182): MFAP2 DNM3 TNS1 ACAN ZNF311 PLEKHM1 RPS6KA1 BOK POM121L2 NR4A2 WNT7A TET2 HHIP SLMAP ZNF678 ZNF628 EFEMP1 ANAPC4 L3MBTL3 BLTP3A PIEZO1 WWOX AIF1 TGFB2 SPTBN2 RIN3 MFHAS1 WNT4 CELF1 SLC25A21 KPNA3 MICAL3 PCGF5 CDC123 LIN28A LIN28B FAF1 ASPSCR1 BCKDHB CSE1L CD79B ADCY3 RNF40 ANAPC10 KDM4B SART1 ITPK1 CEP95 SUOX MCL1 CCNT2 HMGA1 EIF4E3 EBF1 GRK4 ZHX2 MTCH2 PRL GAB1 FIG4 H2BC15 ARMS2 PDE11A RSRC1 OTUD4 RDH14 TNXB AP3B1 CDC42BPA ADAMTSL3 HTR4 ZFAT H4C12 RALGPS2 MDM4 PLCL1 FOXP1 NFAT5 PTCH1 CCR4 ADAMTS17 GMPR2 ANKS1A OR14J1 ATAD2B SH3PXD2A CENPW GHSR PIK3C2B ARHGAP12 PNPT1 IKZF4 TULP4 DNAJC27 KCNMA1 OR2B3 ELAVL2 LCORL VTA1 QSOX2 SPRY1 IGF2BP3 FKBP5 EML4 MECOM STK31 ARMC2 STX1B FAM110D COG4 HORMAD2 RPP21 AAGAB ASCC2 RPS10-NUDT3 ZNFX1 LEKR1 ERI1 WNT3 DYNLRB1 DIS3L2 GLIS3 ZNF629 RALY DNASE1 ZNF184 DNAH12 TRIM39 PLAG1 CRADD ASTN2 CARMIL1 LOXL1 IPO8 AK9 NMBR CEP120 SLC17A2 TSPAN9 PDIK1L CYP3A7 TWIST2 WWP2 FER CYFIP2 MTMR3 NPM1 LRMDA KCNS3 TRIM71 EML3 HRH4 HLA-DRA ABT1 ROM1 CABLES1 DLEU7 PTPDC1 ARFRP1 CITED2 SCMH1 ESR1 KDM2A HYKK ALDH3B2 CCDC126 TRIM63 OR2J2 H1-10 NFATC4 SOCS2 SCAND3 TCP11 ZBTB38 MSRB3 ZFP57 TMEM178B NOA1 IL17RD CCDC91 ENPP2 PREX1

Column: 42003_2023_4443_MOESM3_ESM.xlsx-PEF_EUR-NEAREST_GENES
Caption: We applied fine mapping2**1**  Supplementary Data 1
Genes (183): ADGRG6 STOML1 VTA1 HYI KHDRBS2 ETNK1 PKD1 INPP4B NRDC CADM2 PPARD ADAMTS17 GGACT JCAD ADAMTS10 NR2F1 EYA2 SERPINA1 CDK6 TBC1D16 MPHOSPH6 BMP4 PPP6R3 VAPA TRAIP OSR1 NALCN EYA4 ZNF462 HAPLN1 TOP2B SCAI LIN28A ZCCHC14 XKR6 C1GALT1 NINJ2 EYS EML4 ANKS1A MICAL1 ADRB2 TPRA1 ZC3H12D MTCL1 MSRB3 CDC123 KCNS3 CATSPER1 BBS7 PEF1 PRICKLE2 ST3GAL1 DYNC2LI1 NDST3 MECOM TRA2A IGF1 GRID1 SURF6 CYP1A2 SFXN2 PDE3A TCP11 FAF1 RUNX1 PRL HMGA1 NT5C1B BLK NCOA1 CCDC91 CNKSR3 TRPC3 GDF5 ASB14 GLCE INF2 GMDS CXXC5 CYP1A1 APPL1 BCL11B RREB1 PCCA BTBD1 HTR4 IGF1R EFEMP1 CYTL1 CCND2 ZEB2 MTMR9 SLC26A9 ARMC12 PRIM2 ZNF367 COX14 LAPTM5 NALF1 MAP2K4 NKX6-1 ALX1 TASP1 GYPE TBCK PIM3 ADAMTSL3 TULP4 ERC2 CARMIL1 CEBPB DPEP1 HHIP DYSF RND3 VSTM4 FOXO3 XRN1 ELAVL2 DOCK9 SLC22A5 MLLT6 SCN4A PLAG1 NPNT WBP1L PTPDC1 ARMC2 SUZ12 CAMKMT PARD3B KDM2A NEGR1 SH3RF1 ACAN HOXB2 VDR ANK3 WNT7A PITPNB STC2 PHF21A ZIC5 ZSWIM6 TINAGL1 KMT2E FBN3 NCMAP ISL1 FREM3 PTPRK SLC15A1 AURKAIP1 GLIS3 HCRTR1 ZNF76 HLA-DQB1 PSMC3 KCNRG TCF21 SAMD5 ARID4A SCMH1 FIG4 DLC1 NOG ADAMTS5 TBX5 SOX5 ASAP2 MSRA BOK GHSR RARB BRD1 MTCH2 MRTFB RPUSD4 ESR1 RPL13 PAX2 PACS1

Column: 42003_2023_Article_4443.nxml--Nearest_Genes
Caption: (see Table 1 and Supplementary Data 4). These include variants in the genes PLEKHM1, HMGA**2**  Top significant variants associated with pulmonary functionLZTS1HMGA2, AC090673.2PLEKHM1HHIPLPHN3ISXHMGA2KANSL1KDM2A, ADRBK1SLC26A9GDF5
Genes (9): HMGA2 PLEKHM1 KANSL1 ISX SLC26A9 ADGRL3 HHIP GDF5 LZTS1

Column: 42003_2023_4443_MOESM4_ESM.xlsx-Location_of_SNPs-EUR_SNP_Genes
Caption: frequency of SNPs in the UK Biobank between Europeans and Africans for the combined 8**2**  Supplementary Data 2
Genes (542): DEFB135 SURF6 HORMAD2 H4C12 EYS CD79B KMT2E GSTCD SLC25A21 BLTP3A IPO8 PPIL6 NIPAL4 KIF1A RIN3 PRRT1 KPNA3 UST CCND2 PRRC2A SLC22A5 TBCK DEFB136 ZNF462 HLA-DRA PACS1 TCP11 FAM110D PPARD IKZF4 FER ZBTB38 ABT1 ADAMTS5 MSRA CCDC91 CFDP1 LIN28B CDC42 STH TGFB2 EFR3B INPP4B RDH14 KLHL29 CDC123 GGACT SDR16C5 FANCE TNXB APPL1 NINJ2 OR12D2 SCAI NEMP2 FKBP5 CRHR1 TP53INP2 BCKDHB DYNC2LI1 CXXC5 OR2H1 HLA-DQB1 ADAMTS10 TNS1 FOXP1 NALF1 HOXB2 WNT4 ZCCHC14 AK5 SLC35D2 ESR1 DENND2A TRIM63 EPOP GRK2 GMPR2 ARHGAP27 PTCH1 ZNF678 ZCCHC8 CABLES1 TSPAN9 TBC1D16 CITED2 HTR4 SSC5D EBF1 PCSK5 MXRA8 EYA4 TULP4 AGPAT1 WWP2 NCMAP EML4 MLF1 HLA-G SERPINA1 FHL3 PTPDC1 CDC42BPA ADAM19 CCR4 RAB28 SRPK2 KCNRG TAS1R3 ZNF628 PRL MFHAS1 TSEN15 ACAN AP3B1 BTN2A1 LIN28A CHAMP1 DACH1 TRAIP ZNF76 OR5V1 CYP1A1 LOXL1 DOCK9 SH3PXD2A DYNLRB1 CRADD WWOX TARS2 NPNT MECOM ARMC2 RALGPS2 ITGA1 KDM4B KCNMA1 SCN4A IGF2BP2 PRSS16 LCORL SOX5 DNM3 OSR1 COX7A2L FOXO3 DNAH12 ZZZ3 PAN2 HOXB1 RNF144B CYP3A7 ZSWIM6 CHRNA5 DIS3L2 AIF1 RREB1 ARHGAP15 SLC15A1 STT3A THSD4 HABP4 HMGN2 STK31 NOP14 CPE BAG6 ZNF367 LRPAP1 ASTN2 MTMR9 SAMD5 PPP1CA TBX5 RNF40 AKR1C1 GRK4 MTCL1 MTTP PSMC3 NR4A2 INF2 ASPSCR1 FGFR4 ANGPTL1 ZHX2 VDR PIK3C2B LRMDA KCNH6 ANP32E EIF4E3 BCL11B PC KANSL1 PKD1 PTPRK BTN3A1 BBS1 NFATC4 MAS1L TINAGL1 IGF1 RPS6KA1 GABPB2 ZIC2 ARFGEF2 CLIP1 CARMIL1 SCAND3 ATP13A2 ANKS1A SART1 CAMLG GHSR DNASE1 PCGF5 XRN1 DRAM1 RHOC PLEKHH2 NDUFS3 TMEM178B SLC26A9 STAT2 PHF21A MFAP2 NDST3 MTMR11 SH3RF1 CELF1 AHI1 ADAMTS17 CEP95 PIM3 SUOX CTSB ICA1L CERS5 CCDC126 ERC2 PLEKHM1 HYI PLCL1 CARNS1 SLC44A2 JADE2 THADA MTCH2 ZNF341 SSH3 PPP6R3 HCAR1 FAF1 AKR1C2 KCNS3 COL2A1 MAP2K4 DLG1 OBP2B C11orf86 KHDRBS2 EEF1G GLIS3 SELENOP H4C8 HRH4 CDK6 GYPE MCL1 ZNFX1 ZC3H12D GRID1 CST6 PCLO ACAP3 RPS10-NUDT3 TRIM39 COG4 ADRB2 LRRN2 HMGA2 ARID4A CELSR3 DNAJC27 CAMKMT C1QTNF4 SLC17A3 ALX1 ZEB2 CCNT2 FREM3 PEF1 DHDDS CYTL1 LEKR1 ASAP2 ATAD2B HCRTR1 H2AC14 SF3B2 GDF5 HMGA1 TNFSF10 NKX6-1 ZNF311 MAB21L4 ARMC12 SOCS5 DUSP10 NOA1 SIM2 FUT2 EFEMP1 FAM171A1 NOG ADAMTSL3 CDC14B CATSPER4 GRM4 NCOA6 SPTBN2 NMBR ALDH3B2 CENPW LTBP4 NRDC RND3 CTSF ADGRG6 HOXB3 MRTFB GMDS CCNL2 TET2 TASP1 NT5C1B TRIM46 GAB1 VAPA SPINK2 FLT1 TGM1 TRIM71 DPEP1 BOK ZNF184 MRPL11 INPP1 DYSF ROM1 SATB2 NALCN SENP2 BBS7 PDE11A H1-5 HAPLN1 WNT7A ST3GAL1 PRICKLE2 HLA-F COX14 PCCA CATSPER1 RALY ILF3 STX1B KDM2A AMZ1 ITPK1 BMP4 REST ANKRD52 HYKK LRP5 NSF H1-10 NPM1 NANS DPP3 OR12D3 OR2J2 AK9 RYBP ZIC5 PRIM2 GNA12 SPG7 VSTM4 QSOX2 SFXN2 PLAG1 CA14 SCMH1 ARHGAP12 OR14J1 NEGR1 SUZ12 ADAMTS19 DVL1 BLK ZFP57 RPUSD4 ZFAT RSRC1 MYOF ID4 SLC39A5 MLLT6 WBP1L MSRB3 WNT3 ETNK1 MTMR3 RPL10A GPC5 MICAL1 TOP6BL IL17RD TRA2A EYA2 ISL1 ENPP2 PREX1 NR2F1 RUNX1 H2BC15 POM121L2 GAL3ST3 AAGAB TWIST2 EML3 NCOA1 TRPC3 STOML1 PNPT1 FIG4 INTS12 CNKSR3 CAPRIN2 ANAPC4 TCF21 RPL13 ZGPAT SLMAP ZBTB24 MICOS10-NBL1 VTA1 MDM4 ELAVL2 BRD1 SRCAP CEP120 PID1 FGF18 WASHC3 DLC1 PGA5 ARFRP1 NFAT5 PDIK1L ASCC2 CYFIP2 SLC17A2 TMEM106C ADCY3 PEX2 CADM2 BTBD1 NBL1 ATF6B CEBPB MICAL3 ANAPC10 HHIP LAPTM5 MAPT ERI1 CHRM3 PDE3A COL16A1 IGF2BP3 LRFN4 ASB14 GLCE H2BC13 GSDMC DCAF7 TPRA1 ANK3 FAM180B TRIM38 ARMS2 NOTUM TBCA TRIM27 TOP2B PITPNB BTN1A1 ARHGEF38 CCDC171 ZDHHC24 ANP32B SMPD2 LRRC37A3 STC2 MPHOSPH6 PGA4 ZNF629 SMURF2 RAB3B OR2B3 ZBTB7A RARB CSE1L CYP1A2 RPP21 TRIM39-RPP21 OTUD4 SOCS2 MTF1 PARPBP GHR JCAD L3MBTL3 DLEU7 XKR6 PIEZO1 IGF1R MRPS21 AURKAIP1 SPRY1 C1GALT1 PARD3B CAPZB CHCHD7 MYO1F QTRT1 FBN3 CSHL1 PAX2

Column: 42003_2023_4443_MOESM4_ESM.xlsx-SNP_Freq_-_Annon-HugoSymbol
Caption: frequency of SNPs in the UK Biobank between Europeans and Africans for the combined 8**2**  Supplementary Data 2
Genes (510): WWP2 SLC22A5 DOCK9 ASTN2 TOP2B CATSPER1 BMP4 JCAD TBCA IGF2BP3 EML3 IL17RD DRAM1 OR2B3 ILF3 CRHR1 DNASE1 OBP2B PCCA ZIC5 KPNA3 PHF21A KHDRBS2 H1-10 RPUSD4 AAGAB ETNK1 H4C8 TCP11 HMGA1 SURF6 TULP4 MTTP PAN2 CSE1L STOML1 CFDP1 TARS2 LIN28B APPL1 ZNF367 NCMAP KANSL1 EYS RNF144B TRIM63 CCNT2 DNM3 CSHL1 RALY COX14 ARHGAP12 BTN2A1 ITPK1 ZCCHC14 FREM3 FGFR4 TAS1R3 CTSF OR2J2 TSEN15 L3MBTL3 ARHGAP15 INPP1 CAMLG MFAP2 NOP14 MYO1F MLF1 ANK3 SAMD5 CNKSR3 GGACT AKR1C2 ZEB2 OR14J1 AP3B1 SIM2 ACAP3 CD79B EPOP ESR1 ADAMTS19 TBX5 NFAT5 PNPT1 TGFB2 NSF GRID1 RPP21 MFHAS1 PEF1 DLEU7 RPS6KA1 HLA-DRA RAB28 SRCAP KCNMA1 HTR4 ZNF184 SLC35D2 NEGR1 POM121L2 KCNH6 CELSR3 LOXL1 WBP1L INF2 NKX6-1 EML4 ZIC2 SSH3 SMURF2 COG4 QTRT1 PTPRK NMBR BOK CLIP1 CDC42 LTBP4 H4C12 IPO8 NT5C1B PPARD MPHOSPH6 IGF1 ARFRP1 CCR4 SOCS5 CPE CDC14B PIEZO1 COL16A1 HCAR1 ANKRD52 HMGN2 SLC39A5 SPINK2 SPTBN2 BLTP3A GAL3ST3 NDST3 TRIM38 CATSPER4 MSRB3 PTCH1 CTSB CEBPB DNAH12 MCL1 ARMC12 HLA-DQB1 HOXB3 ROM1 IKZF4 CADM2 GPC5 CCDC171 ASB14 FGF18 MSRA FKBP5 MICAL1 CYFIP2 RPL13 CHRM3 CHAMP1 RYBP ERC2 SART1 CAPRIN2 RAB3B FUT2 BCKDHB PDE3A NR2F1 GYPE FLT1 CEP120 DPEP1 MTMR9 PRICKLE2 SSC5D GHR COX7A2L ADGRL3 NINJ2 LIN28A WNT3 TRAIP PTPDC1 RNF40 CDC42BPA MRPS21 PRRC2A CARMIL1 CRADD DYNC2LI1 RUNX1 SOX5 AK5 PKD1 MAP2K4 RSRC1 BTBD1 NPNT SLC17A3 H2AC14 NANS CELF1 ZBTB7A CYP3A7 VDR PARPBP MTCH2 SRPK2 ZNF311 SLC15A1 MTMR3 MAPT TSPAN9 GMDS REST CXXC5 BAG6 CDC123 LCORL H2BC15 TASP1 VAPA AMZ1 HORMAD2 EFEMP1 ADAMTSL3 CST6 LZTS1 RREB1 LEKR1 TRIM27 UST FAM171A1 LRP5 HRH4 INPP4B ANP32B SELENOP ID4 BTN3A1 RDH14 GDF5 PRSS16 HABP4 SFXN2 ZNF341 ATAD2B GLIS3 MTF1 FBN3 CITED2 CENPW FOXP1 SPG7 TWIST2 HOXB2 MTCL1 BTN1A1 PCSK5 KIF1A PLEKHH2 PITPNB C1GALT1 ZNF628 PACS1 DLC1 ZNF76 DYNLRB1 HAPLN1 KCNRG ZNF629 TGM1 EYA2 SLC17A2 ELAVL2 ZDHHC24 EFR3B FIG4 ZCCHC8 PID1 OR2H1 OTUD4 RPL10A XKR6 LRMDA CAPZB ISL1 PRRT1 TMEM178B ANAPC4 ANKS1A CCDC126 TOP6BL AKR1C1 ATP13A2 SCAI RIN3 ZBTB38 KDM2A CYTL1 GRK4 NRDC PAX2 RARB TPRA1 SDR16C5 ISX GAB1 GHSR EIF4E3 WASHC3 RND3 PPP6R3 PLEKHM1 CYP1A2 NR4A2 CABLES1 ADAMTS17 ADCY3 ASAP2 RALGPS2 ADGRG6 FOXO3 CEP95 ASPSCR1 EYA4 BBS7 DACH1 SCMH1 HYKK STT3A QSOX2 DCAF7 ASCC2 NEMP2 NFATC4 ZFP57 PEX2 WWOX CCDC91 FHL3 TBCK AK9 SMPD2 VSTM4 PCLO GABPB2 PARD3B CCNL2 ZBTB24 PSMC3 TNS1 NOA1 ZHX2 DLG1 H2BC13 CERS5 FAM110D NALF1 MRTFB SUZ12 ARHGAP27 SPRY1 ZNF678 ZSWIM6 TRIM39 DPP3 STK31 SLC44A2 FAF1 SLC25A21 SCAND3 CDK6 PPIL6 STC2 TMEM106C ZNF462 DYSF ERI1 ZZZ3 NCOA1 ZNFX1 CAMKMT TCF21 LRRN2 DEFB135 XRN1 ADAMTS10 COL2A1 NALCN MXRA8 ANP32E ABT1 KDM4B JADE2 PCGF5 TET2 EBF1 KCNS3 SH3PXD2A IGF1R MAB21L4 HLA-G TINAGL1 BRD1 ACAN ENPP2 TRPC3 SENP2 AIF1 NOG DIS3L2 CHRNA5 SCN4A NOTUM SOCS2 CHCHD7 MTMR11 ARMC2 HCRTR1 ICA1L GSDMC ANAPC10 CCND2 OSR1 ZC3H12D ADRB2 MYOF ALX1 NPM1 SERPINA1 PRIM2 HOXB1 FANCE DUSP10 PIK3C2B GRM4 ALDH3B2 ARHGEF38 FER SUOX GLCE CYP1A1 ZFAT MLLT6 SLC26A9 AHI1 SATB2 PDIK1L KMT2E GMPR2 BCL11B TRIM71 CA14 VTA1 DENND2A TNXB LRPAP1 DNAJC27 DVL1 C1QTNF4 HHIP SF3B2 HYI HLA-F OR5V1 PDE11A WNT7A ADAMTS5 PRL MDM4 PREX1 WNT4 PLCL1 RPS10-NUDT3 ITGA1 TNFSF10 DHDDS STAT2 SH3RF1 MECOM LRRC37A3 TRA2A GNA12 BLK DEFB136 LAPTM5 ST3GAL1 MICAL3 H1-5 SLMAP STX1B PLAG1 ARMS2 AURKAIP1 ARID4A ARFGEF2 TBC1D16 MRPL11 MAS1L PIM3

Column: 42003_2023_4443_MOESM5_ESM.xlsx-GWAS_Catalog-AFR-Genes
Caption: significantly enriched for GWAS terms associated with “Height” (hypergeometric test; p = 1.06 × 10−9**3**)  Supplementary Data 3
Genes (29): EPS8L3 LZTS1 ADGRL3 SEMA5A RNF187 MGAT5 TRAK1 FSTL4 RHOU CDKAL1 UNC5CL MAFB KDM4C IL36B C3 POLR3B RHBG KAZN H2AC25 GPR139 ISX GLB1 JAM2 ZNF507 RBFOX1 CCT3 TBC1D5 SMAD6 PREX1
